Paper: PMC6390094
Source: Rummagene, which extracts columns of genes from supplementary tables. Genes are given as human symbols even where the study used another organism, and not in the table's order.

Column: 41598_2019_39089_MOESM3_ESM.xlsx-D1T0_D4T4_edited_list-Gene_Symbol
Caption: ACTH administration (Supplementary File 2), 99 DEGs in the overall ACTH response (Supplemetary File **3**)  Dataset 3
Genes (80): LGALS12 FNDC1 PPL DIO2 CDCA2 DNAH5 NADK2 PCDH9 UCHL1 ABCA6 TIGD4 GMEB1 ACER2 JUNB VCAN FST FMO2 MIA3 SLC25A30 LAMA2 CLEC4G SCD CHTF18 CD44 TGFBR2 TMTC1 GDF3 LRRC7 GPX3 ITGA2 SLC10A6 MXRA5 ACSL1 APOD ARHGEF5 ETS1 SLC1A3 TRIQK CMKLR2 SLC16A9 TBKBP1 TMSB15B PFKFB1 PPIL3 SOX5 FKBP5 NACA MEGF11 ZBTB16 DKK1 NUP210L SCN7A F3 PDE1A SCD5 ABCA10 PER1 AGT DRG1 PLIN1 MSRA SLC27A6 TIGD1 MYOZ2 ACSM1 LEP TUBA1C TLR4 SYBU ADAMTS3 FN1 PCDH17 KLF5 GPD1 TGFBR3 SIN3B SAMSN1 HMMR HMGCS2 PLOD2

Column: 41598_2019_39089_MOESM5_ESM.xlsx-Sheet1-Gene_Symbol
Caption: (Table 4, Supplementary File 4), and 12 DEGs in the ACTH response comparison (Table **5**)  Dataset 5
Genes (12): CNTNAP3 THBS1 GLRA2 PLIN1 PIAS4 C1QTNF3 CIDEA AZGP1 ADAMTS16 ACSL1 PLIN4 TGFBI

Column: 41598_2019_39089_MOESM4_ESM.xlsx-Sheet1-Gene_Symbol
Caption: administration (Supplementary File 2), 99 DEGs in the overall ACTH response (Supplemetary File 3), 2**4**  Dataset 4
Genes (19): FMOD THAP8 CKMT1A HAL HMGCS2 ZBTB46 DRC3 ADIPOQ ACSM1 CDO1 MIA3 NCOR1 MGST1 PCDH9 SCN2A GPX3 ITGA2 POLR2D PFKFB1

Column: 41598_2019_39089_MOESM2_ESM.xlsx-Sheet1-Gene_Symbol
Caption: a single gene DEGs in response to the first ACTH administration (Supplementary File 1), 1**2**  Dataset 2
Genes (10): SPTSSB ACVR2A DYRK3 ABI2 AK6 GRSF1 HLX ZC3H6 PPL NCOR1

Column: 41598_2019_39089_MOESM1_ESM.xlsx-Sheet1-Gene_Symbol
Caption: We identified 6**1**  Dataset 1
Genes (47): WFDC5 DKK1 ACADM SPARC FKBP5 CHTF18 KLF5 TGFBR3 CAMTA1 CHCHD10 ACER2 ZBTB16 PHF11 LAMA2 TLR4 PPIL3 PER1 LONP2 PRKCE SLC17A5 POPDC1 CEP131 GZMA HMMR EXT2 ADAMTS9 PDE11A MIA3 SYBU TEX2 GPC6 BABAM2 SOX5 SLC16A9 NADK2 ANXA1 TMTC1 ZHX3 SPTSSB CRNN HECTD1 GDF3 FIBIN HMGCS2 RDH16 NACA ZNF74
